Source: Rummagene, which extracts columns of genes from supplementary tables. Genes are given as human symbols even where the study used another organism, and not in the table's order.

Genes (79): ARFGEF3, FIGN, CXCL11, FAM162B, EDIL3, EBF1, RAG2, LY75, MYO16, IFI44L, RAB42, GALM, MPZL2, CD200, SDC4, ZYG11A, CXCL10, GJA1, CCR8, REEP1, TGM2, GFRA1, ZNF544, TM4SF1, CRISP3, EML6, LIFR, BRINP3, EMC10, NUDT2, TMEM176B, GREB1L, AZU1, LUM, SYTL2, ZNF483, CROT, NKD2, IMPACT, ACTR3C, EVA1A, NIM1K, HLA-DPA1, JCHAIN, RHAG, SGPP2, NAP1L2, CD70, KYNU, SLC35F3, CCDC68, NKX2-2, PHACTR3, ZNF660, MGMT, SDS, PRTN3, NKX3-1, IGF2BP1, AOC1, DNAJC12, CGREF1, MTERF2, PREX2, LRRC61, A4GALT, TMEM254, BASP1, CPED1, OAS2, GALNT5, ERC2, GYPE, DZIP1, OVOL1, CNTNAP4, GASK1B, FOXD3, FOXB1
Column: pone.0154674.s007.xlsx-deTable-S7_Table
Caption: on the 40 most strongly up-regulated and down-regulated annotated protein-coding genes satisfying these conditions (**S7 Table**)  Top 40 down- and top 40 up-regulated genes with P ≤ 0.05 and FPKM >0.3 and their association with cancer.(XLSX)  Click here for additional data file

Genes (1509): TMT1A, CLSTN3, RGS5, FOSL2, RGCC, GRAMD4, IL10RA, OASL, SLC41A2, GREB1, IL7R, ATXN3, KLHDC4, DACT1, KIF20A, RITA1, STAMBPL1, ICAM3, TNFSF13B, SORBS1, SSBP3, FCHSD2, MINDY2, MEST, PELI2, EIF4E3, OLFM1, CNTN5, APOE, ERC2, FANCI, IGF2BP2, MITD1, SLC38A7, CDC14B, PGM1, FOXN3, LAIR1, ZBED8, ERRFI1, MRPL32, SLFN5, COX5B, TMEM8B, TMIGD3, STAT2, SDHA, NES, GASK1B, BSPRY, ARHGEF9, HLA-DRB1, APOL4, MOB3C, ENTPD1, BCAP29, TTC38, TNFRSF11A, RALB, GPX3, TNS1, SLC30A3, SLC1A1, IL1R1, TRPC4AP, OPN3, PYCR1, CHI3L1, FES, SEPTIN6, PHYKPL, PUS3, SAT1, RASA1, H2BC12, GNG12, SMCO4, NFYC, KCND3, PLXND1, LCP2, NLRC4, FLT3, ARID5A, HLA-DMA, MUC1, KALRN, MAN1C1, DDX60, MARCKSL1, PKP4, LONRF3, ASAP2, FAR2, HIVEP2, SEC14L2, CDC45, MCEMP1, GSAP, ATXN1, CYP1A1, MIB2, MMP25, ANTXR2, SOX4, PRRG1, TOX, SLC22A15, WDR19, ENOX2, MXI1, DLEU7, IFIT1, FGFR3, NFE2, RPL3, RCE1, S1PR4, DLAT, PCGF5, UCP2, UTRN, DNAJA1, PLEC, MGST3, CD6, SCLT1, IRF2BP2, PLA2G4A, RASL11B, PNMA8A, RXRA, DYNC2LI1, PDXK, GMPR, ANKRD9, LYSET, SLC29A1, CFHR1, DENND1B, DUSP6, POPDC3, ATG14, FGF5, ANKH, MOV10, ADAMTS3, PAWR, PLAT, BLTP1, GBP1, BRD3OS, S1PR1, PMP22, TCP11L1, CDC42EP3, ZSWIM8, PPT1, RUFY3, ANKRD22, JADE1, OPTN, KCNIP3, GTPBP2, DPYD, TUBA4A, UBA7, TNF, DPYSL4, AGAP2, OSM, GADD45B, ARHGEF11, GNA15, NRIP1, H2AZ1, CTSB, AHR, PPM1L, CEP72, CCL5, CDC42SE2, MASTL, RPS6KA2, MIMS2, CLUH, CHD3, TP53BP2, CREM, SRGAP2C, B3GNT2, EZH1, WWTR1, LEPROT, VPS41, DHCR24, SGCE, CD8B, PCSK5, TM4SF1, ADGRE2, TGM2, P2RX4, HES4, TGFA, APBB2, CETN3, PIK3CG, CHAC1, CYLD, NIPAL2, TENT4A, NDUFS8, RAB27A, TRIAP1, LAPTM5, CCN3, PLCXD1, RAB8B, TXNRD3, OTULINL, P2RX7, KLHL24, G6PD, SLC6A8, HK2, MTUS1, SGK3, PARP9, GPC1, TLR4, SUPT7L, KHK, ATP9A, FUCA1, IQCB1, CLEC2B, LAMP1, ATP6V1A, IFI16, SELENOI, KRT8, SLC23A2, SOCS1, SNX30, MCTP1, GPR141, EVI5, GBP5, ABTB2, TUBB, TAP1, PRR5, WIPF1, ILK, LILRA2, ATP5MF, TMEM45A, AMPD3, ATPAF2, TMEM135, CPED1, SLC25A23, RCOR2, TLN2, CCDC57, RTL6, MFSD12, FGL2, RIPK2, LTB4R, TRIM38, MPPED2, SORT1, FABP3, SSBP4, DNAJB2, NR4A1, EPAS1, CACTIN, FGF13, MANSC1, PRF1, LY9, HVCN1, INHBE, SOS1, CRABP2, IL1B, ATP9B, SPATA7, CPE, CHP1, RHOBTB2, CXCL3, HLX, AR, RSAD2, CD58, STARD4, UBE2S, SDS, PDE4D, HILPDA, GFOD2, PARP8, ZBTB35, RBM19, ELOVL3, NHLRC3, KMT2D, C1R, PPM1E, SNRNP70, CPM, TMEM106A, DSTN, NPAT, ATOX1, BMAL2, RAB38, AOC1, SCN1B, SLA, SH3BP5, IVNS1ABP, IL13RA1, TSPAN7, PTPN2, TIAM1, RASAL1, TAF13, HSPA1B, EHD4, SLC35E3, TMX4, JAG2, KIF1C, SNX16, LPCAT1, GAPDH, IMPACT, BCAT1, SAMD9L, ADPRM, SRF, GAS7, AP5Z1, UBE2T, CDK14, CD86, ENO3, CCND2, USP6NL, CHMP5, GLIPR2, HELB, BAZ2B, PAPSS2, SLC16A6, ADCY1, EMP3, PRKAR2A, ZNF331, DDX60L, TSC22D2, EVI2A, FBXO6, CSTB, ITGAM, LDLRAP1, PLEK, EMC9, ZFTA, SNX25, MDK, AVPI1, LMAN2L, IRF7, ZFYVE26, CEMIP2, ANK2, ZNF516, VAV1, ZBED1, TRIM69, NIBAN1, NTN1, MAP4K4, DKK2, CALCRL, RHOH, ABHD8, GJC1, MICB, ARHGEF3, HMGN5, GAMT, ITGAV, CANX, CCDC59, DUSP3, DMTF1, SYNPO, MGAT3, PID1, FCGR2B, SEC24D, MYO10, SKI, ARFGAP3, LRMDA, RAP2A, SLF2, GATM, CAT, HLA-DPB1, LRRC3, ZNF202, LGALS3BP, HMGB1, EAF2, GBP2, SETDB2, CLMN, NEDD4L, CBL, GAS2L1, COLGALT1, MARVELD3, PPP3CC, DRAM1, SAP30, MAPT, SERPINE2, JUP, PLSCR1, PRKACB, CRYL1, BTG3, ALOX5, ADPRH, SECISBP2L, RECK, STMN1, HEXA, HERC6, KCNAB2, ZNF618, RAB6A, HSD17B4, CSTF2T, PLAC8, EPHX2, HRH1, FAM216A, DBNL, IFIT2, GBGT1, BATF, TJP2, SNX6, ADISSP, CROT, RLIM, ZNF688, AQP3, MECOM, SERPINB10, DAB2, BST2, FBXO16, GORASP1, SPC24, CTSV, CD82, IMPA2, CD24, CFLAR, ST7, LMNA, PDLIM5, LRATD2, AKAP12, TDRD7, CXCR4, HERC5, NEK6, IL3RA, TFPI, RNF24, REC8, KANK2, RIGI, RPLP1, KIT, IGFBP4, TRIM5, LDLRAD4, ENC1, ALDH1A2, POLR2L, TMEM51, CSF2RA, SCD, GLIPR1, CD46, HMGCS1, ADA, RPS27L, MYO1F, DNA2, METRNL, C12orf57, RWDD2B, SLC38A6, MID2, VWA5A, CASP8, LITAF, NAMPT, PIGH, TRIM8, HMBS, ATP8A1, HGF, MRE11, ZCCHC2, CSF2RB, HSPA12A, PRNP, GPC4, PRUNE1, IGFBP7, WDR44, TMBIM6, TRPM4, ANK1, PELI1, TRIP6, PDGFRA, PSIP1, PEA15, EIF4G3, SP110, TMOD2, LYST, SRI, DTX3L, TRIM22, CDH24, HOMER3, METTL1, ANKS1A, ITGA5, ASCC3, SOX1, CDC50A, RORA, BRIP1, APOBEC3B, ATP10B, CDK17, ARRB1, H4C8, QPCT, DHX57, KLHDC8B, PCK2, FDFT1, NR1D2, DYNLT1, CFH, CELSR1, MIDEAS, PDK3, PRDM2, CNP, RAPGEF2, RNF144A, SELPLG, PINK1, GDPD5, KIF1B, ITPKB, TENT5C, CMPK2, FCGRT, ZBTB43, ADAMTS6, VILL, CCDC68, REXO2, ASB9, MAPKAP1, ELMO1, LGALS9B, IRF2, IFITM3, OIP5, PLEKHF1, STARD13, GCA, TPX2, RNF130, SLC25A20, HSPA5, GRAMD2B, ATM, PDE3B, MTMR1, HOXB2, KAT2B, EIF2AK2, PTGER4, LPIN2, CPD, LPIN1, CRACDL, MYOF, AGFG2, EXT1, ADAMTS2, ANXA1, SIPA1L3, CASP10, BORCS7, RNF125, OSBPL1A, SLC35A3, ITGB2, ADGRV1, RNF19A, DCK, NPL, SIK2, PTP4A2, GPD2, KDM6A, ACSS2, FBXL17, CD180, TMEM119, TGIF1, DMD, TNFRSF1B, PTPN6, UNC93B1, ESPN, RBCK1, STOX2, MAP3K1, PABIR3, CCNA1, GLS, EVI2B, GFPT2, BTN3A3, RTN1, SPSB1, RPL10A, NPR3, SERPINB1, HLA-DQA1, OAS3, CAMSAP2, DUT, LY6E, JMJD8, SWAP70, TGFBR3, HSH2D, PHIP, SCN9A, CILK1, HMOX1, CD99, ST3GAL6, APOL1, ADRA2A, ATP6V0A1, MVK, FADS2, PPFIBP2, XAF1, IRAG2, ZNF804A, ABCC4, LHPP, GPR65, FANCG, MINK1, PPP2R3A, ETV5, NPC1, SYNJ2, ANKRD28, DHX58, ARB2A, SDF4, MT2A, CDKN2D, AUH, RGS16, INHBA, BTN3A1, INSIG1, CXorf38, KIAA0513, POLB, FAS, IL4I1, HDAC6, NFE2L3, GLUL, BIRC3, GUCY1A2, ACOT9, ZNF277, CARD10, FAM53B, DICER1, REEP1, PPP1R18, PLPP1, NCOA1, DOCK10, STAT4, ISG20, HOXA5, THY1, PCLAF, LYN, SPOCK2, REEP5, TCFL5, BTG1, CDC14A, SP100, GNS, PHACTR2, PARP10, MTCL1, ZEB2, FAM149B1, ABCB9, HMMR, SYNPO2, TSPAN5, CD44, ZMAT3, EPHX1, CYBB, ACAT2, CCR1, MYC, QSOX1, SLC25A16, BBS9, C1QTNF3, NFYA, PLCB2, TSC2, MAML1, SEL1L3, RASL10A, AP2A2, RGS10, C1GALT1, SDSL, TTI2, USP2, APBB1IP, SLC16A7, ENOSF1, PDGFA, TRPV2, SPRY1, ZNF263, DBF4, ACVR1B, DCBLD2, ARRDC2, NUDT7, SLC2A3, APEX1, EPN2, FYB1, FNIP2, CTSA, RAB31, MAPRE2, PFKFB3, TPD52L1, PANX1, SQOR, TESC, MPZL2, NUMA1, TMEM97, DNAJC12, LSS, NHERF1, GLYR1, ATG16L2, KIAA0040, RRM2, PIM1, HLA-DPA1, EMP1, SYNE2, JUND, BNC2, SQLE, CLEC12A, PBX3, NAA40, UNG, CASP4, RASGRP3, SPP1, POU3F3, DENND5A, ITM2C, PLA2G15, IFIT3, KYNU, STAT6, TMEM255A, IDH1, RICTOR, CD3E, POU6F1, RALBP1, SCPEP1, LBH, DGKG, MYD88, GPD1L, FZR1, HLA-DQB1, RGL2, TBC1D13, HNMT, RIMS2, TOP1MT, CD72, LAP3, STOM, GAS1, TLR1, ANXA2R, PTGER3, SETX, MEF2A, ARAP3, WSB1, RIPK1, EPDR1, NINJ2, STOML1, TARBP1, PHLDA1, FARP2, NET1, ST6GAL1, DPEP2, EMP2, PLEKHA1, PPL, MED10, RNH1, TBC1D2, UGCG, RPL27A, TSLP, CAND2, BTN3A2, RHOBTB1, ANXA3, MAP3K3, PIK3CD, RNF213, N4BP2L1, ARAP2, JPT1, USP18, CDKN1C, STARD5, SRD5A1, ZHX3, HMGCR, SLCO2B1, FGFR1, ARAP1, ITGB5, FAXDC2, SHISA5, KLHDC2, ADD3, SMAD1, ALDH5A1, MR1, VAV3, ZDHHC14, SIGLEC10, IFI44, RANBP3L, TPSAB1, RIN3, CD93, CDKN2C, PHTF2, HBEGF, ALAS1, PLSCR4, FAM13A, EIF3L, C1orf56, IFIT5, THSD7A, SH3PXD2A, DDIT4, CXCL11, PRKCA, DGKD, CX3CR1, ODC1, HNRNPA0, ALOX5AP, RCSD1, KAZALD1, UNC119B, PHF11, TIPE2, IRF1, STAT1, PTPA, TTC21A, ZNF614, H1-10, PFKP, SPART, AHNAK, IFI44L, DMXL2, SH3BGRL3, ATF3, CDKN1A, NRN1, ZNF350, R3HCC1, UBXN2B, PRKAA1, PDE12, PDE4B, ASB13, MCM9, NEU1, ZCCHC14, POLR3D, TP53, AIF1, BBS2, NPTXR, RABGAP1L, PIK3CA, NKD2, SAR1B, ABCA6, KIF15, OSTM1, CRABP1, AIDA, STAM, SCD5, CDK18, VSIG4, OAT, GPAT3, FBXO5, CAB39, SSTR2, IL12RB2, MRPS10, AZI2, NCOA7, SASH3, UBXN7, JADE2, CLEC5A, NKX2-1, HSP90AA1, CARD9, TRIM21, SGPP1, FPR2, HIKESHI, CASS4, CTSH, FLT1, MLEC, ISG15, LSM3, PFKFB4, BAG1, BMP2K, ARHGEF26, PAK1, TSC22D3, GAS6, LDAF1, KCTD12, TRPS1, ZNF362, CORO1B, KBTBD11, DBI, APOC1, HDAC5, PARP11, PFDN5, SNCA, ZNF395, UBE2L6, AKAP13, NFAT5, GNA13, HSCB, SLC4A7, RUNX3, CALHM6, RAI14, CHKA, POU4F1, ARG2, CBR3, OXLD1, VGLL4, RDX, ATP10D, TSPAN15, PCSK6, SHFL, STON2, FXYD5, TBC1D14, PTPRC, CEBPA, PSD3, ME1, ARHGAP27, DENND4A, FGF9, MS4A1, CCPG1, CD36, GRPEL2, CMTM8, TTC39A, SELL, RPL15, CKAP4, PLAUR, ZNF230, ZNFX1, BMX, BMAL1, LGALS9, ETS1, SERPINA1, RELB, PPP1CB, KDM4B, OGFR, VGLL3, ELL2, DYNC2H1, NABP1, MTHFR, NRM, PPA1, HSPB1, NFRKB, MAGED4, ANKRD12, HEXB, SLC5A3, PRRG4, CXCL8, ARL5B, TNFRSF21, MACROH2A1, SAMSN1, TNS3, ASS1, DDB2, TNFSF10, PCDHGC3, TFEC, POLI, SHOX2, RAB3B, NT5C2, HLA-DMB, GIMAP8, HELLS, PRKAR2B, RASGEF1B, PRAME, OAS1, IL32, ERBB3, HLA-C, MCUB, MAN1A1, IL16, MOCOS, CPNE3, RAB27B, HSPA1A, CEBPD, LPL, CDK2, IQGAP2, CMIP, CDS2, ANKRD11, DOK3, SNTB2, IDO1, HMGB2, MAGEH1, MITF, ICOSLG, MCAM, ADAR, SORL1, GPR137B, IFIH1, SLA2, CACNA1A, CCRL2, CCND1, CHSY1, CALCOCO2, PLPP3, JAML, PTPRD, EPSTI1, SYNE1, RNF41, CCDC150, ARHGEF16, THEMIS2, PRMT2IP, SEC62, SKP2, PROCR, PSME2, LTBP1, CAST, CST7, NFIB, GBP3, AK4, FUT4, TYRO3, DAPP1, LETMD1, DENND3, PARP12, LXN, CEP57, DUSP10, DCLRE1C, SLC37A2, DSP, AGTPBP1, CD80, TECR, SLC30A1, PRAM1, KATNB1, TULP3, PLEKHB2, MEAK7, FPR1, FXR2, CLIC2, TRIB2, WDR91, CSTA, IGSF10, SSBP2, ARHGAP19, PDE7A, GPR132, CD9, SDC1, PTER, PLD2, TRAK2, EDARADD, C12orf76, PIMREG, IL4R, CTNND1, ARL4A, CYP1B1, HLA-DRA, RNASET2, SLC37A4, NRP2, RAP1GAP, TCF12, SERINC5, SUSD1, ATP1B1, PLXNA2, PARM1, RGS2, LAMA3, SPN, CFD, BMP6, CYSTM1, CD74, SUB1, P2RY6, MX2, SCYL3, JUN, PRKD2, APOL3, PHLDA2, CUL1, ANGPTL4, SAV1, MGST1, RPS11, NAP1L3, CDH5, LPAR6, STX10, BAZ1A, PREX2, CPT1A, SHH, PLXNB2, SMARCA1, SLC35D2, SIPA1L2, CETN2, PCDH9, TNFSF14, DPH3, BTN2A2, COCH, CDK19, ESS2, PPME1, TNFRSF8, ETS2, PRKCH, KLHL22, ANTXR1, FRMD4B, IL18, GLTP, HOXA9, EIF4EBP1, NUSAP1, IFI35, ZNF106, P2RX1, ZDHHC12, DSEL, THYN1, MSMO1, HIP1R, SPEN, ZSCAN9, GPNMB, GBP4, ANGPT1, PPM1F, APOL6, RAB37, RRAGC, TAP2, COL6A1, GAREM1, MYLK, GAPT, INPP1, TDRD3, EZH2, ABCA7, REL, TMEM71, GLRX, SLC8A1, TNFAIP3, GNAI1, YPEL5, DSE, GUCY1A1, MRPL17, MMP2, WDR54, SNX10, SLC48A1, SP5, HIVEP3, ZNF211, KLF11, RBPJ, MAP3K9, GNPDA1, STK17A, RAC2, KLHL13, LIMA1, SATB1, MBP, ANGPT2, PSME1, NAV3, JARID2, H2BC5, PTPN13, ATP6AP2, ATG16L1, CBS, CAND1, SLFN12, NPC2, PTPN22, RASGRP1, NHS, CD40, KITLG, SIAH1, DGKA, PI4K2B, CUEDC1, NUDT13, IQCC, FRY, ACO1, GIMAP5, TSPO, PALLD, CISH, ITGA4, CTDSPL, VSIR, ADAM28, IGF1R, POLD1, TCEAL9, CRYBG1, SLC22A4, FAM3C, UBFD1, SGMS2, ADM, DUSP5, PARP14, TCF4, SIDT2, MAP3K20, GIMAP4, PECAM1, TSPAN13, NALF1, TBX1, RSU1, NPAS3, IER5, MCM5, RGS20, PMAIP1, RNFT2, SCARF1, DUSP1, EPHB3, RUNX2, TTC28, MID1IP1, IFI6, ELFN1, NCAPD3, FST, TRPV4, CIITA, SYT11, NDRG1, TRIP13, WWC3, KDELR3, BBX, PEG10, HELZ2, SLCO5A1, SERPINF2, HAX1, TRIM25, NFIL3, ARID5B, NUFIP1, H4C3, ENG, PHACTR1, B4GALT5, LIG4, ZFP36L2, TLR6, MFAP3L, GPI, CSF1, SIRT3, PRKCB, ANPEP, SERPINB9, NMI, AIP, ID2, CXCL10, PABPC4, SMAD3, KIF26B, DEF6, IRX3, CD52, SPTSSA, RNMT, PLIN2, TFAP2C, SLFN13, AGAP1, SLC39A8, VPS26B, ADRB2, CXADR, DENND2D, ASCL2, IFNB1, TMEM256, EIF1, IER3, CCNE2, TLR2, IQCE, MAP3K2, GTF3C2, GARS1, TIMP2, XYLT2, OAS2, SLC35E2B, LDLR, IDH3A, KLHL3, PSMB8, KMO, MTHFD2, NT5C3A, LYZ, BAALC, NKX3-1, IPO5, ADGRA2, PRIM1, ADAMTS8, SPRY2, ALG8, PTK2, IRF4, ATPSCKMT, PRXL2C, NFS1, AMACR, DUSP4, TGFBR2, NOL10, IFITM2, GM2A, MAFB, RPLP0, MEF2C, NR3C2, IRF9, LGALS1, SAMD9, RPL13A, C19orf12, GALK1, CYRIA, PYGL, MAMLD1, CLEC11A, RYBP, FLNB, MMP9, PREX1, IQCK, HLA-DOA
Column: pone.0154674.s005.xlsx-Sheet1-S5_Table
Caption: showed Type III (IFNλ) regulation with 15 of these potentially unique to Type III (**S5 Table**)  DEGs from this study previously shown to be regulated by (A) Type I, (B) Type II and/or (C) Type III interferons according to the Interferome v2.01 database. Data include Ensembl id, gene id and description, and fold up- (red) or down- (green) regulation in this study. Genes potentially showing specific regulation by Type III IFNs are highlighted in yellow.(XLSX)  Click here for additional data file

Genes (1503): NT5C3A, WSB1, UNG, JPT1, SLCO2B1, TAP1, FADS2, FUT4, MITD1, TRIM38, N4BP2L1, IL3RA, MTMR1, EIF3L, TSC2, IGFBP4, IDH1, USP6NL, SSBP2, PSME2, UTRN, PHLDA2, SAP30, RIMS2, NPTXR, ANK2, RAPGEF2, OPTN, LSM3, ARAP1, ZBTB43, KIF1C, KLHL22, PTPRC, C1orf56, TGM2, FBXL17, PRAME, CDKN2D, DUSP5, SGK3, GBP2, USP2, CYRIA, CLEC11A, SLC5A3, CD86, SLC1A1, THSD7A, TARBP1, JAML, KDM4B, IER5, CPE, CTSV, PLXNA2, SOS1, MYO1F, LAP3, ENG, EPHB3, NR3C2, DBF4, IL1R1, SORBS1, LGALS3BP, ADAR, GNAI1, STAT4, R3HCC1, ADAMTS8, COX5B, ASB9, CD8B, AVPI1, MECOM, CFH, MASTL, MMP25, TNFRSF8, RICTOR, RCOR2, DICER1, FXR2, LAPTM5, PIGH, ALDH5A1, CHAC1, PREX2, LAIR1, RIGI, HNMT, RGS20, MIMS2, TCEAL9, NCAPD3, GAS2L1, PRUNE1, SYNE1, THEMIS2, ARHGEF3, PNMA8A, TMEM8B, PIK3CG, IL1B, KITLG, TRIM8, GIMAP4, SIPA1L2, SWAP70, ADISSP, PID1, MEAK7, PMAIP1, MAP3K9, PLEK, RELB, ATP6AP2, PCLAF, STAT2, PANX1, IQGAP2, G6PD, CHMP5, CACNA1A, BNC2, ADRB2, JAG2, EIF4EBP1, GRAMD4, REEP1, IL13RA1, ZNF202, VAV1, RECK, YPEL5, MCUB, ATG14, ELL2, RTN1, TRIAP1, RBM19, MMP9, PYGL, KRT8, KDELR3, TCFL5, IFITM2, RYBP, LDLRAD4, FGF5, EMP1, SEPTIN6, TNFRSF21, DENND4A, MOCOS, SERPINE2, MIB2, MTHFR, SAMD9, PRNP, LGALS1, SCD5, ABHD8, H2AZ1, CD46, DDX60, GNA15, ISG20, IFIH1, PCDHGC3, DCLRE1C, CPD, CPED1, ANTXR1, CLEC12A, ANGPT2, KLF11, LILRA2, METRNL, FGFR3, EVI5, CILK1, TMEM97, C1R, SHOX2, HMMR, RPL15, FAM53B, AOC1, TSC22D3, TRIB2, GPR65, HLA-DMB, TRPV4, CDK17, UBE2S, IL16, CLEC5A, ZNF395, TNFRSF1B, INHBA, UBA7, GPI, IRAG2, PALLD, CORO1B, AHR, P2RX7, ATP10D, CACTIN, H4C8, CSF2RA, SLC39A8, KYNU, DENND2D, CMTM8, OIP5, PDE4D, DDX60L, RHOH, RNF19A, EHD4, BAALC, MFAP3L, NFS1, TPD52L1, FRMD4B, ID2, FBXO6, TFAP2C, ADAMTS6, SPRY1, ESPN, STX10, CREM, NUMA1, OAT, MYD88, ESS2, ABCB9, SNTB2, RNF144A, RASL11B, PREX1, LPIN2, STARD5, IL4R, CDC14A, ANKS1A, FLT1, PTP4A2, PRKCB, DENND1B, KANK2, FGF13, PCSK6, CSF2RB, BRIP1, ATP8A1, TIAM1, SQOR, SLFN13, GPC1, SERPINB10, PUS3, ADAMTS2, HLA-DMA, GSAP, PRXL2C, WDR44, WDR91, PPP1CB, GBP1, WIPF1, GDPD5, APBB1IP, ENC1, SYNPO2, TDRD3, VILL, BMAL2, IGFBP7, LTB4R, ADORA3, LTBP1, ANXA3, ZMAT3, ALOX5, CD99, DOK3, RAB8B, SEC24D, CD82, KIF1B, LIMA1, B4GALT5, NKD2, PARP14, NFIL3, BAG1, HSPA5, PAPSS2, HLA-DQB1, CMIP, CCRL2, HES4, CISH, LPIN1, SAMSN1, PRKAA1, DMD, DBI, SLC37A2, HOXA9, RALB, PTPN6, CDC42EP3, NUDT7, CBL, VSIR, MID2, KIAA0513, IRX3, MAGEH1, ZNF362, ATP6V1A, MAPRE2, ODC1, KMO, PTPN13, ENOSF1, HK2, ATP9A, HSP90AA1, HLA-DPA1, RBCK1, KLHL3, IQCK, ZNF688, PLA2G4A, TNS1, MPPED2, CEP72, GAMT, CRABP2, CAT, KAZALD1, HDAC6, LCP2, FBXO16, VPS41, CDC45, SYNJ2, APOBEC3B, TMEM119, CYP1A1, PRDM2, BCAT1, SNX30, OSM, MAN1C1, BIRC3, IMPACT, BLTP1, CXCL10, SERPINB1, TRIP13, LITAF, SP5, GFPT2, GFOD2, GADD45B, SUB1, AP2A2, PGM1, FCGRT, JADE2, BMP2K, IL4I1, B3GNT2, MUC1, MAP3K1, H1-10, PRKAR2A, BTN3A2, OGFR, SYT11, TOP1MT, DHCR24, SPART, SNX6, TTC28, NKX2-1, GRPEL2, PLSCR1, GAREM1, SLC25A23, NHS, ICOSLG, C12orf76, MT2A, CLUH, ANTXR2, CHSY1, OPN3, TJP2, ZDHHC12, CHKA, RRAGC, NPL, GLIPR2, APOL1, LAMP1, BTG3, FDFT1, INPP1, KLHDC2, RPLP1, NRN1, HSPA1A, FYB1, RPS6KA2, LGALS9B, RAC2, ARAP2, ZBED1, LRMDA, MYOF, EPN2, FGFR1, ACVR1B, PRKACB, PLCB2, CX3CR1, NMI, STOM, RANBP3L, TRIM69, CD52, CTDSPL, AGTPBP1, AGAP2, FES, REL, SUSD1, SLA2, ADAMTS3, SCD, TRPS1, DSEL, XAF1, RGS10, PCGF5, TTC21A, IDH3A, IFI6, PFKFB4, TTC39A, NEK6, DUSP4, SORT1, HGF, SYNE2, ZNF277, SCLT1, TNFSF10, EPHX2, MGST3, LMNA, RBPJ, TOX, NR1D2, KATNB1, DYNC2LI1, CPNE3, ASB13, ANKRD28, TBC1D13, ATPAF2, CNP, SRI, SYNPO, SLC35E3, AIDA, AKAP12, TCF12, CYSTM1, RAB38, SSTR2, BCAP29, IFIT3, RNF130, RNF125, PRF1, DUSP10, CCDC150, IRF9, USP18, PBX3, TENT5C, ITM2C, TLR6, DLAT, SSBP3, RASGRP1, LYST, RTL6, MDK, CXCL11, PLEKHB2, CASP4, JMJD8, RASGEF1B, LHPP, FCHSD2, KAT2B, AHNAK, SLFN5, UBE2T, BMP6, VAV3, HNRNPA0, DUT, SOCS1, ABCC4, ANKRD9, CD44, ARAP3, CANX, CIITA, RNASET2, TULP3, CD40, RNFT2, DNAJA1, ITGA4, PAWR, PLXND1, PRMT2IP, DTX3L, FGL2, MINDY2, OLFM1, CFD, ZFP36L2, WWTR1, REC8, ZDHHC14, CCDC57, HMOX1, ADGRE2, PPL, RABGAP1L, FNIP2, IQCB1, LPCAT1, IGSF10, PRRG1, FUCA1, PIM1, SLC38A7, FOSL2, AGFG2, CROT, BTN3A1, NTN1, ZCCHC2, GUCY1A2, GALK1, C12orf57, SLC25A20, ST3GAL6, ADCY1, BRD3OS, SKP2, LEPROT, SMCO4, UBFD1, EPHX1, QPCT, POLD1, VWA5A, C19orf12, POU4F1, PELI1, PI4K2B, SCARF1, GREB1, H2BC12, NFIB, PARP12, CASP8, CD36, CLMN, PTER, DYNLT1, RUNX3, CKAP4, ARFGAP3, PDE3B, DSE, ETS1, GUCY1A1, JUN, DNAJC12, NFYC, IL12RB2, CST7, MAPT, STON2, MINK1, HLA-DPB1, GM2A, IFITM3, GLUL, CCDC59, P2RX4, GATM, CDH5, KMT2D, PHYKPL, STOX2, IQCC, CCR1, P2RY6, CHD3, CRYL1, SGMS2, ATXN3, ADAM28, NUSAP1, CYBB, SLCO5A1, SAV1, SNX10, FAM216A, IFI35, FANCI, PPT1, SKI, HLA-DOA, FLNB, TRAK2, NT5C2, MAGED4, KBTBD11, ATG16L2, UBXN7, RAB3B, SIAH1, MID1IP1, JUP, GLTP, OAS2, WWC3, PFDN5, ANPEP, SLC8A1, GLIPR1, DGKD, PHIP, IL32, CD58, SGCE, CCND2, CDK2, SLC48A1, TSPAN15, CFHR1, SLC6A8, POLR2L, NUFIP1, RAB6A, RNH1, TBC1D14, PLAUR, LYN, EIF2AK2, VPS26B, PPFIBP2, STAT6, TMEM45A, CTSA, MICB, NHERF1, HSPB1, C8orf44-SGK3, CHP1, HMGN5, ERBB3, BST2, CD80, MLEC, SPSB1, CDK14, RHOBTB1, IRF1, PRKCH, GNS, RIPK2, RGL2, ERC2, CCNE2, ADGRV1, AK4, TUBA4A, THY1, RASL10A, GBP4, ME1, TESC, SELPLG, KHK, SAT1, SHH, CYLD, GPR141, STK17A, BMX, HSH2D, CDKN1A, CRABP1, EVI2A, TNFRSF11A, KLHDC4, ALDH1A2, ZFYVE26, UCP2, HMGB1, IL7R, PLAC8, ZHX3, NAMPT, PHF11, SH3BGRL3, ARB2A, SLC41A2, C1QTNF3, CARD9, LY6E, SRF, SOX1, KIT, ABCA7, HOXA5, ENTPD1, HLA-DQA1, MS4A1, SGPP1, SLC25A16, GCA, IPO5, SH3BP5, RPL13A, FARP2, KIAA0040, MAP3K2, OAS1, SLC30A3, DPH3, RAB27A, MGAT3, CMPK2, CALHM6, DSTN, TRIP6, AP5Z1, TENT4A, MTUS1, UGCG, ATP5MF, S1PR4, SMAD3, PEG10, MYC, PROCR, NRP2, TLR1, MSMO1, TDRD7, NDUFS8, HSCB, TP53BP2, SNRNP70, MCM5, SELENOI, RUFY3, CXCL3, PPME1, GORASP1, MITF, CDC14B, RPLP0, HELLS, GLYR1, ZNF516, SERPINF2, GTPBP2, ATP1B1, RPL27A, CD9, CDKN1C, EMC9, BATF, FAXDC2, NPR3, SAR1B, DUSP3, BBS2, PDGFA, IER3, FANCG, TFPI, EXT1, ZNF263, HELB, OAS3, MTHFD2, CUEDC1, ASS1, SLC16A7, SMARCA1, SPATA7, BTG1, SLFN12, SPTSSA, NINJ2, IGF2BP2, TMEM106A, JARID2, GNPDA1, OASL, NET1, TLN2, ARRDC2, CAND2, PTGER4, CETN2, NRIP1, DNA2, SH3PXD2A, SDF4, MCAM, AGAP1, GIMAP8, HOXB2, SCN1B, POLI, CDC42SE2, CPM, CLEC2B, NCOA7, APOE, EPDR1, EPSTI1, LDLRAP1, DACT1, HVCN1, CDK18, ANKRD12, PABPC4, PARP11, SIDT2, ADPRM, SPRY2, CELSR1, HLA-DRB1, PLSCR4, LMAN2L, TRIM21, KLHL13, ARRB1, GPX3, RNMT, MGST1, SLC29A1, PHACTR2, RNF24, HIVEP3, SCPEP1, METTL1, CASP10, PSD3, PLCXD1, NFAT5, CCPG1, PSIP1, RORA, NALF1, PLEC, TSC22D2, HILPDA, PLA2G15, TTI2, DDB2, DPYSL4, FBXO5, ELMO1, SIGLEC10, NKX3-1, MX2, ZNF350, KCNAB2, PRIM1, RPS11, FABP3, PPM1L, RNF213, IFIT5, ETV5, COLGALT1, HSPA12A, SPEN, MACROH2A1, ZCCHC14, ALOX5AP, NPC2, SNX25, ACOT9, IFIT1, TRIM22, TCF4, ZNF211, PDK3, IRF2, NEU1, COL6A1, ADGRA2, RPL10A, CTNND1, PCK2, CEBPA, FAS, ATPSCKMT, ZFTA, RSU1, MMP2, TGFBR2, ARHGEF9, TNF, PPP3CC, GPC4, NFE2, HEXA, GAPT, MARCKSL1, SLC38A6, ST6GAL1, REXO2, NAP1L3, GRAMD2B, FCGR2B, ENO3, SDSL, MOB3C, NEDD4L, GPR137B, PLAT, SORL1, TAF13, RASAL1, FXYD5, ITGB2, HELZ2, PFKFB3, CSTF2T, EMP2, LAMA3, DSP, IFI44L, ARHGAP27, ENOX2, HIVEP2, ST7, JUND, GAPDH, TMBIM6, PSMB8, PARP10, ABTB2, SERPINA1, DPEP2, TP53, PTPRD, IFI44, RPL3, DRAM1, PARP9, LGALS9, FRY, ITPKB, IL18, CCNA1, RIN3, POLR3D, GTF3C2, SCN9A, CSF1, BBS9, APEX1, NIBAN1, MBP, ZBED8, TTC38, KALRN, DAPP1, STAMBPL1, PDGFRA, PFKP, ARL4A, DMTF1, CDS2, KLHDC8B, THYN1, TSPAN5, NAA40, PDE7A, ARL5B, SERPINB9, NRM, PYCR1, CBS, HSD17B4, PRKAR2B, KIF20A, ARHGEF11, BBX, EVI2B, PLPP1, MAML1, ZSWIM8, IRF4, SATB1, UBXN2B, HIKESHI, BMAL1, HRH1, UNC93B1, PPP2R3A, XYLT2, ETS2, AIF1, POLB, MRPL32, EZH1, RDX, TRPM4, STARD13, PKP4, NR4A1, PPP1R18, MEF2C, SQLE, SLC35D2, RUNX2, GBP3, SIPA1L3, GLS, IFNB1, HMGCS1, KCNIP3, CALCOCO2, RGS2, KCND3, RSAD2, POPDC3, SMAD1, SNCA, ANGPT1, ADD3, TSPAN13, CD72, RCE1, GPD1L, SSBP4, PMP22, MARVELD3, LYZ, DENND3, ASCL2, PLEKHA1, DLEU7, FGF9, PPA1, CD3E, GAS6, PTPN2, BTN2A2, IRF2BP2, SUPT7L, HSPA1B, TGFBR3, AMACR, SDHA, SNX16, TNFAIP3, NFRKB, CSTB, TIMP2, GPR132, ASAP2, KLHL24, FAM3C, RHOBTB2, CEBPD, C1GALT1, GJC1, DUSP6, PIMREG, DDIT4, EDARADD, ANKRD11, MRE11, INSIG1, CD180, ADRA2A, IVNS1ABP, HLA-C, HERC5, CEMIP2, HERC6, ZBTB35, IMPA2, HIP1R, ERRFI1, AZI2, BAZ2B, HAX1, GASK1B, OSBPL1A, ATP6V0A1, SETX, AKAP13, EAF2, ANXA1, LY9, SP110, SOX4, ZEB2, PLIN2, PDE4B, ABCA6, SEL1L3, TGFA, MPZL2, H4C3, ILK, TNS3, PPM1E, EIF4E3, ACSS2, AIP, ACAT2, STAT1, CAST, TMX4, HEXB, SECISBP2L, SLC2A3, LDLR, SPC24, BTN3A3, LRATD2, MFSD12, MAN1A1, SPN, PLEKHF1, ATF3, UNC119B, P2RX1, CAB39, NDRG1, EIF1, VGLL4, NIPAL2, DYNC2H1, RNF41, PHTF2, RASA1, TRPV2, HMGCR, HOMER3, SIRT3, RALBP1, CXorf38, SPP1, ADM, CAND1, CFLAR, MEST, NHLRC3, PECAM1, ADA, CALCRL, TECR, ALAS1, RAB27B, TLR2, LETMD1, MAMLD1, CCL5, VGLL3, CRACDL, GBP5, ZNF614, MYO10, SRD5A1, CDK19, NCOA1, PRKD2, CBR3, CPT1A, BORCS7, STMN1, TMEM71, REEP5, CCDC68, TLR4, DPYD, COCH, ANXA2R, PTK2, CETN3, NES, TMEM135, PRRG4, AMPD3, IQCE, PLD2, CARD10, WDR54, GNA13, SLC37A4, ARHGAP19, TMEM255A, DNAJB2, DOCK10, ATM, STAM, TSPAN7, CDH24, KIF15, TRIM25, RXRA, SAMD9L, SLC22A15, KIF26B, SETDB2, MIDEAS, FPR1, LIG4, RGS16, TBX1, AQP3, TMEM51, FST, MOV10, MVK, ATP10B, CUL1, PSME1, SLC35A3, NPC1, CXCR4, H2BC5, CD93, EZH2, GIMAP5, OXLD1, SIK2, MXI1, CCND1, DCK, CSTA, POU3F3, TYRO3, ITGAM, DHX58, CTSB, AR, NLRC4, PLXNB2, ATP9B, LXN, ICAM3, EMP3, DAB2, MAPKAP1, ZNFX1, LSS, MCEMP1, ATG16L1, TNFSF13B, RCSD1, TRIM5, NPAS3, PIK3CA, RGS5, JADE1, ELOVL3, PRR5, PTPA, CAMSAP2, SLC16A6, DGKG, TXNRD3, MYLK, PCSK5, IFI16, APOC1, BSPRY, LDAF1, ARID5A, ITGB5, RAP2A, ATOX1, RAI14, CYP1B1, PAK1, VSIG4, IDO1, EIF4G3, PLPP3, ANKRD22, FAM149B1, IFIT2, STOML1, TUBB, CTSH, SLF2, APOL3, ELFN1, ZNF331, TPX2, MCM9, DUSP1, HLX, PHACTR1, CD24, PHLDA1, FLT3, CASS4, LONRF3, PELI2, ISG15, SP100, SCYL3, TNFSF14, LRRC3, TFEC, WDR19, ACO1, QSOX1, STARD4, NOL10, MR1, TMEM256, PCDH9, TCP11L1, IGF1R, PTGER3, TAP2, APOL4, DEF6, TPSAB1, RPS27L, SEC14L2, RIPK1, RLIM, MED10, MAP4K4, CDKN2C, DHX57, IL10RA, PARM1, CXADR, ARHGEF26, SHFL, SDC1, SEC62, ZNF230, INHBE, FAR2, CEP57, ZNF106, ANGPTL4, OSTM1, SLC4A7, RITA1, DBNL, FPR2, SASH3, POU6F1, NFYA, GPNMB, RRM2, RWDD2B, SELL, DKK2, PARP8, NFE2L3, CD6, ALG8, PABIR3, TGIF1, RAP1GAP, DMXL2, DCBLD2, TMOD2, MRPL17, GBGT1, MEF2A, NAV3, MAFB, APBB2, DENND5A, MCTP1, NUDT13, DGKA, ARHGEF16, PDE12, SPOCK2, ATXN1, ASCC3, MAP3K3, ARG2, TBC1D2, MRPS10, SLA, CD74, SERINC5, KCTD12, IRF7, CHI3L1, TSLP, FAM13A, PDXK, LPAR6, NABP1, TM4SF1, GNG12, ZNF618, CNTN5, S1PR1, AUH, RAB31, CLSTN3, ANK1, ADPRH, EPAS1, LPL, PINK1, CDC50A, HMBS, ZSCAN9, ITGA5, PIK3CD, SRGAP2C, NPAT, RAB37, SLC30A1, GAS7, PDLIM5, ITGAV, FOXN3, SHISA5, GLRX, PTPN22, SLC23A2, ARID5B, ANKH, RGCC, ZNF804A, BAZ1A, HMGB2, KDM6A, TIPE2, HLA-DRA, LBH, GPD2, UBE2L6, SLC22A4, GAS1, HDAC5, SDS, TMT1A, CLIC2, PEA15, PRAM1, HBEGF, APOL6, PPM1F, LYSET, TSPO, SLC35E2B, PRKCA, GMPR, RASGRP3, OTULINL, MANSC1, FZR1, TRPC4AP
Column: pone.0154674.s005.xlsx-Sheet1-Unnamed_1

Paper: PMC4856261 (part 1 of 2)
